Gene lists read by software from the paper's tables and supplementary files (Rummagene). Names were converted to human gene symbols, whatever the organism studied; row order is not kept.

Genes (5): CAT PCYT1A FBN2 FLVCR2 TSHZ1
Column: 41477_2022_1226_MOESM6_ESM.xlsx-Fig3d-context

Paper: PMC9477723
